Source: Rummagene, which extracts columns of genes from supplementary tables. Genes are given as human symbols even where the study used another organism, and not in the table's order.

Genes (11): DSC2, DSG2, DSP, JUP, LMNA, MYBPC3, MYH7, PKP2, TNNT2, TPM1, TTN
Column: ijms-23-11421.nxml--Gene
Caption: These genes play an important role in the pathobiology of cardiomyopathies associated with HF (**Table 2**)  Significant genes associated with different categories of cardiomyopathy with mode of inheritance [76,77]TNNT2MYH7MYBPC3TNN13TPM1LMNAPKP2DSC2DSG2DSPJUPTTN

Paper: PMC9569471
